Paper: PMC11370062
Source: Rummagene, which extracts columns of genes from supplementary tables. Genes are given as human symbols even where the study used another organism, and not in the table's order.

Column: 40104_2024_1077_MOESM1_ESM.docx-0-Gene
Genes (10): MT-ND1, SOD1, GPX4, MFN2, MFN1, OPA1, SLC7A11, CAT, ACSL4, SOD2
